Paper: PMC5125850
Source: Rummagene, which extracts columns of genes from supplementary tables. Genes are given as human symbols even where the study used another organism, and not in the table's order.

Column: v1.xml-Table_2-Gene
Genes (28): C2CD5, CCN1, ENGASE, FSTL1, FSTL3, LRRFIP1, MAP3K3, METTL25B, NDUFAF3, NECTIN2, NINJ1, NMRK1, NPEPL1, PHC1, PTS, RAB10, RPL37, SLC17A5, SOD2, SPATC1L, SQSTM1, SSH1, SYPL1, THSD1, THYN1, TMEM87B, UBE3C, VAMP4

Column: v1.xml-Table_3-Gene
Genes (24): CCN1, CTNNAL1, EDEM1, ETV5, FGF18, FSTL1, FSTL3, HSF2, HSPA2, ID2, IQSEC1, KRAS, MAP3K3, MATN1, MBP, NECTIN2, NFYA, NINJ1, PRDX3, SOD2, SQSTM1, TAB2, THSD1, TMEM18
